Source: Rummagene, which extracts columns of genes from supplementary tables. Genes are given as human symbols even where the study used another organism, and not in the table's order.

Genes (1088): OSTC, ZNF215, NOXA1, FHDC1, FZD3, NKD1, ARHGAP44, GFPT1, FBLN1, CA12, GARRE1, GOLIM4, ZRANB1, CASP6, NCOA1, PEAK1, MELTF, SLC25A39, SGSM2, SLC26A4, PLEK2, INPP5A, THBS1, FBXL3, ZNF70, CLDN6, AURKB, KDF1, MAGI3, TTYH3, RTKN2, CYP27C1, ITPR2, NUFIP2, KCTD19, LPCAT3, NECTIN1, HSP90B1, NFIL3, CTNNAL1, HOOK1, BRI3BP, PGAM1, HSP90AB1, CADM1, CLINT1, DAPK1, MFSD8, CIT, NSD2, WDR19, ERCC6L, CDC25A, FBXL5, FGFR2, SGCA, SMARCA4, DPYSL2, TBK1, MMP11, UQCRC1, MYH11, FGD5, SLC6A4, TXNIP, HOXD1, PDZD2, ABHD2, PCK2, GLDN, UCK2, KRTCAP3, UNC5CL, DCC, DDC, FUT8, TBC1D2B, EGLN3, ZNF212, RAB39A, TSPAN6, WDR46, CCRL2, GJB2, S100A9, USP35, LTBP4, STX11, SLC25A28, MUC15, SCN3B, CKAP4, TAF10, OLFM4, KPNA3, GRID2IP, GINS1, EML1, SLC35B1, TKFC, PRDX2, EDNRA, CPD, THRA, ENPP4, EZH1, PLSCR4, PACSIN2, FGF10, ACSS2, STARD9, CXCL14, RBM47, PPP1R3B, RBM48, SLC33A1, SRC, PRSS22, PTHLH, LMO7, CIAPIN1, TROAP, GALNT6, RNASEH2A, LRRC2, IDE, BRCA2, ADSS2, CSKMT, ANKRD1, CCDC9B, SURF4, MMP14, DLGAP5, GAB1, ITGB4, LRP8, ITPRID2, ZMYND11, ADGRE1, PRXL2A, HIF1A, HCK, GATM, MRGPRF, MEIS1, IGFALS, HMGA1, GRHL1, NOL8, MTHFD1, MEX3A, REEP6, SCD, ZMYM1, UST, KCNC3, ECM2, GPBP1, DCSTAMP, CSGALNACT1, CACNB3, RAD51, ID3, CLDN15, ESRP1, BTG2, AP5B1, TBC1D23, C17orf58, PDE5A, NPM3, LPAR2, CARD11, MAP3K3, NT5E, ETV4, ZNF185, CCNB2, LSR, CLDN7, MOGS, FXYD1, SAMD10, ARHGEF6, CPED1, PLN, RBBP8NL, TAF1D, KNOP1, KDELR2, SLC39A7, FYB2, RGS6, ARHGAP27, DDR1, SLC39A8, MYRF, MAGI1, SRM, NAPA, WNT3A, MPRIP, MICALL2, TNS4, NANS, GPX3, TNS1, BACE2, WTIP, KIF12, KDM5B, MLEC, MS4A7, SLPI, GMPPB, KCNJ10, BOLA3, SIGMAR1, LMO2, PALS1, SACK1H, TMEM92, WWC1, WNK2, NHSL1, CRACDL, KCNK5, AXIN2, ZBTB7B, GHR, B3GAT3, STT3A, DSP, ELAPOR1, ZNF583, CDCA3, DOCK4, RNF13, MYO5C, SELENOP, HGF, ZEB2, VILL, CAV1, HSD3B7, MAGEL2, PRPF3, GNMT, PPM1H, GRIA1, EPAS1, S100G, MARVELD3, DENND5A, CACNA1C, PGAP6, TBC1D4, CAVIN2, VWA1, CCR3, HM13, PTPN5, MPHOSPH9, SNRPD1, PPP1R10, MAP7, SLC16A14, LRRC57, CBARP, SLCO4C1, TC2N, PAFAH1B3, CRBN, CIART, P4HB, DCUN1D3, SACK1A, NEBL, LARGE2, PTH1R, PGD, CPEB1, SELP, BAIAP2L1, DIPK2A, TRPC6, MDGA1, ARRDC4, FZD5, SLC25A13, ATP13A2, AP1M2, PLEKHG6, TMUB1, RAPGEF2, SLC30A7, EPB41, UBALD2, CASK, NHERF1, PYCR1, UTRN, JMJD1C, PPFIBP2, FIBIN, ISYNA1, MCM10, STARD13, SESN1, QKI, AKR1E2, SLC17A9, LPL, DDIAS, N4BP2L1, MINAR1, ADK, TF, TMEM47, C1orf162, CDC20, KPNA2, IRS1, LTN1, DDO, TLR10, SLC12A2, NTN4, FOXM1, SRSF9, MANF, RACK1, UBE2S, CDH3, RAB3D, STEAP2, LCN2, GPI, SEMA4D, IFRD2, TLE6, OSMR, NAA40, ILF3, SPRYD7, DDR2, FREM2, TRIM65, GALE, SH3RF3, IGFBP3, HIPK3, CREBL2, KCNH2, HDAC1, SLC7A10, CRABP2, CDCA2, CALR, MAOB, PHB1, FERMT1, NCKAP5, RND1, FOXP3, ADAMTS17, GSTA4, COL13A1, TOP2A, SLC36A4, RCN2, MAMDC2, MPI, TMEM245, PTPRF, LARP1, TMEM132A, CYB5A, SLC16A10, ZMIZ2, MMP1, RHBDL2, BRCA1, PALM3, DYSF, ADRA1A, TPI1, ARHGEF19, IRAK1, EXO5, YJU2, CCL2, TFF3, TAL1, GPRC5A, ADGRE5, MFSD2A, KCNQ1, RAPGEF4, INCENP, FLT4, MELK, SFTPC, PHLDB2, NEDD4L, KATNAL1, LRRC8D, MTMR1, BSPRY, ABCB9, KCNJ15, SSBP2, NACC1, ANKRD29, CXCL12, TSTD2, MDK, TUBA4A, AHCTF1, DGAT2, TICRR, MTURN, TFR2, DLK1, DPAGT1, RABEPK, GNL3, ADAMTS8, BRIP1, SSR2, EPHA7, ETAA1, GFUS, ANKS4B, SMCHD1, TTC28, TNS3, VCPIP1, MMP19, CALCRL, MNMIP1, GINM1, SERPINE2, EPHB6, RAB25, AGR2, E2F3, IQSEC1, RRBP1, SSR4, TPD52L1, ALDH1L2, SLC16A3, ATP10A, TAPT1, PDGFC, ATP6V1C2, ARNT2, KRT8, HERPUD2, IGSF10, FBXL19, PDIA5, ZNF622, RUSC1, HOMER3, TRIP13, STEAP3, FRMD4B, CCSER2, PHACTR2, MAPK13, STOM, LARP1B, UACA, HOXA5, SSC4D, PDE3B, AMZ2, ANKRD44, ANLN, FRK, HEY1, NDST1, SH3D19, FAM13C, CCNF, LMNB2, RBL2, CAPN1, RACGAP1, PDZRN4, CPM, C4BPB, AP1AR, ENTPD3, PSAT1, RPL12, TGFBR3, B4GALT6, BDH1, VMP1, SASS6, NLN, ALG5, NPR3, PTPRM, AFF2, ALG3, PSRC1, BMPER, SAXO6, CSF2, SEL1L3, ZFYVE9, DRAM1, SEMA6D, NHSL2, DNAJC12, ETNK1, PRKCE, LRRN3, ADGRF5, MAP2K3, ATP13A3, CCDC102B, EDARADD, RNF144B, TUBB3, HSD17B13, C7, EFNA4, CRELD2, AGL, LYVE1, KAT2B, GRK5, COG2, TPPP3, TMEM117, SLC2A1, RSPO1, AKTIP, CYP27B1, HDLBP, TEK, GCNT3, RASL12, SCN2B, ADRB2, FAM174B, SCNN1G, ADSL, DPP3, MXRA5, SND1, IQGAP3, KLKB1, PTK7, HS6ST2, IGSF8, C1orf210, PLOD3, C11orf96, TACC1, MARK2, GYPC, NME1-NME2, SEC14L3, SDC1, DOK5, SCN4B, NFATC4, STARD8, LRRC4C, PLPP2, SCG5, PLA2G4F, CTTN, TNFSF18, PLEKHA4, CCDC69, CLEC5A, NEK2, ALDH18A1, POU6F1, SLC27A6, ARHGAP33, MYCT1, LHFPL6, PGM1, LDB2, MMP13, PRG4, TP63, FBL, SETD2, ARHGEF26, PDLIM5, MPP3, LRIG1, LGR5, HMCN1, ROR1, NUB1, PLA1A, PPIF, RTN4RL1, CDH6, PRMT5, PTX3, SLC22A4, GRHL2, NAALADL2, IGFBP2, PRKD1, WFDC2, RUNX1T1, SFXN5, KBTBD2, SNX25, TMPRSS6, CDH20, MRPL10, TM9SF4, MYBL2, LSM12, MSI2, ADAM15, SLC25A5, ARHGAP21, MVD, SP5, EPCAM, LAMP3, HPRT1, H2AX, HJURP, SRCIN1, PKM, CACNA1H, BPGM, CDK2AP1, KIF13A, GPD1L, GALNT5, FAT1, ACSL4, BCL2L15, UBE2C, C1QA, BPIFB2, ADAMTS18, FAM78B, SPOCK1, POLE, CBX2, SIPA1L2, ALDH2, CLCN4, CANX, CPOX, TSPAN4, THEMIS2, DUSP26, CHD4, MAGED1, KIF22, SFXN1, ACTN2, UBFD1, FRMD4A, TBX4, CDK17, TMEM208, ELMO1, SRPX, IRF7, CCT3, PGF, ZNF365, RHNO1, TRIP6, CDC6, RCAN3, INPP5K, AMPD2, DENND4A, FBXL7, PLXNB1, ABHD11, PPARG, KIF5C, SOAT1, URB1, TMEM54, R3HDM4, CLASP2, RNF43, SEMA6A, SEC61A1, NFIX, GATA2, PKP3, LRRC59, SYVN1, CADM3, MME, MYO7A, PAPSS1, ELMO3, ADAMTS4, GARS1, PDIA4, RECQL4, CENPF, PAQR3, CREBRF, PKDCC, SVEP1, SLC38A3, DENND5B, DCBLD1, ALPL, LGI2, PKP2, MID1, PSTPIP2, C1QB, TMEM144, TJP1, CDC42BPG, RASGRP1, SCEL, PDIA6, DNAJC3, LYPLAL1, GYG2, SLC1A2, DCDC2, CDCA8, CAV2, SLC27A4, ARFGAP3, ULK2, PPIB, PRR36, LYPD1, CR2, FKBP11, EHF, TBC1D30, STBD1, ST14, FAT2, TNFRSF25, ASGR1, YDJC, NFE2L3, CLIC5, DBI, ATP1B1, ELAPOR2, FRAS1, VLDLR, TRAF4, KDELR1, CFLAR, EFR3A, S100A12, GANAB, GRIP1, GSTM3, SLC1A5, ECHS1, PPP1R14A, MAP3K20, NOVA1, CLSTN2, SERTM1, SMAD7, TTK, ARRB1, SACK1B, CLDN4, SUSD4, PDIA3, RPS19, CHI3L1, EPHB2, DUOX2, CLIC1, HSPA5, SATB2, MEGF10, SERINC2, COLEC12, MTFP1, SLC6A16, HERC1, FCRLB, SORL1, PGP, SMARCA2, PCCB, FGFR4, EPB41L4A, SORBS3, SMIM20, AASDHPPT, CLDN3, ADCY5, CELSR3, ARAP2, NLGN2, OGN, NTMT1, GLCCI1, SEC24D, B4GAT1, SLC5A6, CCDC85C, IVL, STK39, SHE, PRDM6, PCDH15, DHRS12, SCARA3, CDC25C, FARSA, SYT7, EML4, IL6ST, SPC24, FMO1, RARRES2, CA4, CACNB2, UBE2T, ZNF518A, PATZ1, TINAGL1, FRRS1, ASF1B, SPP1, ALDOA, PLAT, COL26A1, PFKL, AMER1, TRAP1, AHNAK, RGS5, MACF1, STK32B, CHRNB1, TEX2, HDGF, ZCCHC24, KNTC1, ANO9, COL17A1, GGCX, DLC1, ACVR1B, PRDX4, CD24, CCN1, MEIS2, IRF1, CAPRIN1, EPHB3, ATP5MC2, XPNPEP1, DPY19L1, USP24, TMEM59L, IPO4, GCHFR, COPZ1, RMC1, GAR1, NHP2, ARHGEF16, GSN, KBTBD6, RAB12, CDH1, KRIT1, CCDC51, ESCO2, OLFML1, LARP6, KIF2C, DLG3, IL6, TMOD1, ADAM33, DAD1, TBL2, ALDH1A1, ACKR1, SORT1, LEF1, C12orf56, POC5, MKRN2OS, ARHGAP11A, MND1, PHGDH, STT3B, ARFIP2, CCL19, CD274, NONO, HMMR, SMO, RRM2, ABCB6, PNRC1, SOX5, CLEC3B, GTF3C3, FBXO25, DNAJC22, MMP9, MYOZ3, MOCS1, VCAN, SLC7A5, PSPH, PRC1, DNA2, SOX9, SLC67A1, AP1S1, CLIC2, SELENBP1, LDHA, SPINT2, RHPN2, SMOC1, ILDR1, RFTN2, HYOU1, XPR1, FHL2, ASPM, SHCBP1, BEND6, CENPK, LY86, HHAT, CEMIP2, BZW2, LIMD1, RASSF6, SULF1, CBLC, ST3GAL2, TMED3, ART4, DLG5, PROM2, RYR2, SDF4, MACC1, SDF2L1, FRMD3, SLC2A10, HERC4, CTNNB1, NEO1, IL27RA, MAB21L3, PIAS1, KCNN4, SYNM, LGI3, GPRIN2, DENND6A, SPINT1, TMEM79, EPOR, CAMKK2, PITPNM3, RPA2, HKDC1, IKBKE, GMDS, S100A2, TBC1D9, RPLP0, GLIPR1, CRLF1, KIF20A, ETV5, MEI1, GPR174, GNG2, CCDC82, PLA2G3, GORASP2, HDAC5, MPZL2, STAG2, ALAD, NISCH, GPD2, ENC1, POLR2G, TEF, RESF1, PLEKHA8, ABTB2, RHOD, NR2F1, ABHD3, FANCD2, FHL1, CD44, INAVA, TTC7A, SOX4, TMED2, TMEM184A, SDC4, MYBPC2, GCDH, COL6A3, PTPRB, ROCK1, MAPK6, CDKL1, EXOSC9, MED6, ATP8B1, SLC39A6, SGPL1, TXNDC5, INSIG1, STAP2, MYO9A, RDH10, SLC25A22, ADAMDEC1, PRTFDC1, ACKR3, FABP4, ZDHHC3, PCNX3, SEC23B, PIMREG, STRIP2, MYBBP1A, RENBP, PRRC2A, SYNE1, PDE7A, JPT2, TMEM63B, SPTBN2, FAM234B, FNDC3B, ZEB1, CLSPN, TLE4, DUSP4, KIF18B, GATA6, FCRL5, NEK6, UHRF1, GART, DFFA, GALNT3, IFT25, ARHGEF37, TADA1, LIMCH1, ARGLU1, VWA2, CFTR, PDZRN3, ATP6V0A1, TCF21
Column: JVI.00876-19-sd005.xlsx-LUAD_stage1_also_Sheep_DE-Ensembl_ID
Caption: Supplemental file 6

Genes (1088): TAPT1, SMO, PRC1, SSR2, RTKN2, ADSL, DFFA, ANKS4B, TTK, PNRC1, URB1, OGN, CCNB2, ABCB9, DHRS12, BSPRY, SMOC1, SEC14L3, TUBB3, SEL1L3, MAGEL2, SETD2, MAP2K3, PDZRN4, PKDCC, ELMO1, ARHGAP44, LYPD1, TMPRSS6, COL17A1, MYBBP1A, NUB1, STK32B, DENND4A, TMEM54, SLC7A5, HOMER3, SLC33A1, NOX5, CYP27C1, SLC25A22, PRR36, RHOD, CPEB1, EZH1, ADAM15, CAVIN2, CDKL1, COL13A1, GPRC5A, LGI2, ACVR1B, PDE5A, MFSD2A, EPB41L4A, MELK, TICRR, ETV4, TBX4, IL6, SMARCA2, LDHA, WDR19, ATP13A2, CDC6, TRIM65, CLIC5, ILDR1, SYNM, GATA6, RNASEH2A, SLC12A2, TACC1, ZNF365, PYCR1, IGFBP2, LRRC59, WDR46, MRGPRF, GFUS, TMUB1, ARHGEF16, FREM2, CACNB2, EPHB6, RENBP, NPR3, SLC2A1, DPP3, CACNB3, HERC4, KNOP1, ARFIP2, POLE, UCK2, MEX3A, NR2F1, STK39, SCEL, PDZD2, MYO9A, FLT4, PPIB, FBXO25, CCDC51, HMMR, GOLIM4, CLIC2, HGF, PHLDB2, SNX25, OSTC, ZNF583, ALG3, DDC, TNS1, SGPL1, RAPGEF2, BTG2, SYT7, RPS19, GARRE1, BMPER, HJURP, CD24, KDM5B, GPI, CENPF, RAB3D, C1orf162, NFIX, ESCO2, CCL19, CHI3L1, KIF18B, SND1, ELAPOR1, GSTA4, LMNB2, TFF3, TCF21, NSD2, RUSC1, C1QA, AHCTF1, LGR5, THRA, CYP27B1, EPB41, CCDC9B, GSN, SDF4, GNG2, LRIG1, EPAS1, ANKRD44, MDGA1, MSI2, TBK1, PIMREG, OSMR, MRPL10, MVD, RUNX1T1, GALNT3, KATNAL1, RASL12, GLIPR1, SULF1, TBC1D30, PPIF, MELTF, GPR174, FRAS1, LRP8, GRHL1, C12orf56, ZMYND11, SEMA6D, AURKB, NLGN2, MMP14, ROCK1, FMO1, ISYNA1, TPI1, GPBP1, NEK6, CR2, WNT3A, INAVA, ABCB6, ZDHHC3, TAF10, ENC1, FUT8, ELMO3, GRK5, UACA, PLAT, ITPR2, PDE7A, MMP9, MEIS2, SLC22A4, PPP1R10, LARP1, SH3RF3, PKM, HDLBP, TMEM184A, PGP, PEAK1, HIF1A, LARP1B, B3GAT3, LHFPL6, ARHGEF19, CCR3, CCL2, SLC25A28, KRT8, FKBP11, INCENP, SP5, AP1M2, IGFBP3, FRMD4B, RAD51, MNMIP1, TLE6, OLFM4, HOXA5, CLCN4, PGM1, SLC39A7, ALDH2, ARFGAP3, CASK, RGS6, RBL2, NPM3, RMC1, TKFC, CAPN1, DLG5, DOCK4, TTYH3, NFIL3, FBXL7, TRIP6, SAXO6, SGSM2, PAPSS1, DNAJC22, GPD2, AHNAK, RAB39A, IFRD2, USP24, PRTFDC1, TM9SF4, TMOD1, CCN1, ERCC6L, SLCO4C1, MYCT1, ZNF70, FNDC3B, HSD17B13, PPP1R3B, SYVN1, MAP7, SLC30A7, STBD1, KPNA3, ULK2, SCN4B, RHBDL2, PDIA6, SMAD7, ADRB2, SLC17A9, TRIP13, KNTC1, MMP19, BAIAP2L1, MOGS, PPFIBP2, KRIT1, GPX3, CSKMT, IRS1, IGSF8, MCM10, THEMIS2, C7, DCUN1D3, KIF5C, ZRANB1, FGF10, KCNC3, CXCL14, SPTBN2, TBC1D4, SLC26A4, MOCS1, SOX5, SHCBP1, ADGRF5, MYRF, SYNE1, SLC25A39, RTN4RL1, BDH1, NHSL1, YDJC, ABHD3, AP5B1, TMEM92, LPAR2, BCL2L15, C4BPB, PPM1H, ESRP1, PGAM1, HERPUD2, CDCA3, P4HB, NFATC4, EPOR, DDIAS, MED6, SLC39A6, JMJD1C, IQSEC1, RFTN2, INPP5K, TXNIP, AASDHPPT, IRF1, DNAJC12, TSPAN4, MAGI1, PRXL2A, MAPK6, SLC6A16, MPZL2, DRAM1, DPY19L1, RSPO1, TC2N, ITGB4, SFXN5, CPD, ABTB2, CFLAR, NAALADL2, KCTD19, CAV2, FBXL19, BOLA3, TMEM63B, ZBTB7B, RHPN2, SLC5A6, LIMCH1, HHAT, ADGRE5, SLC25A13, NEK2, LPL, PPP1R14A, CAV1, ZMYM1, ARNT2, PTK7, UQCRC1, TLE4, GAR1, TLR10, MYBL2, ARGLU1, SFXN1, ALDH1L2, TADA1, LEF1, LMO7, GJB2, NFE2L3, KIF22, MAB21L3, AP1S1, CRLF1, LY86, FRRS1, CCT3, TEK, TTC7A, TSPAN6, CLSPN, CADM3, ZEB1, DNA2, PLA2G3, CREBL2, LCN2, CD274, TMEM79, VCPIP1, SPC24, STARD9, CA12, ATP1B1, C11orf96, POC5, CDH1, FRMD4A, SCN3B, AFF2, ADAMTS18, PLEK2, LRRC4C, CDH3, ARRB1, MKRN2OS, CCDC85C, SLPI, PFKL, ZCCHC24, CD44, LAMP3, RHNO1, SPOCK1, PTHLH, GCNT3, DDO, SELENOP, RBM48, RDH10, NTMT1, PSTPIP2, RAPGEF4, NEDD4L, FBL, CANX, FANCD2, ARHGAP33, PRKD1, NHP2, DLG3, SOX4, MINAR1, IL27RA, PACSIN2, IRAK1, RASSF6, UHRF1, NDST1, NAPA, HOOK1, FBXL3, PCNX3, COPZ1, KCNQ1, CPM, STAP2, SMIM20, BRCA2, MAMDC2, CTNNB1, DPYSL2, SPP1, SELENBP1, CA4, TRAP1, MPRIP, ETNK1, IRF7, ALPL, FZD3, VILL, TMEM117, ADCY5, ANKRD29, WNK2, KCNJ15, AP1AR, CHRNB1, PTPN5, SLC25A5, FZD5, CCDC69, SRCIN1, SLC7A10, IL6ST, CTTN, RASGRP1, TMED2, PDIA4, FCRL5, BPIFB2, KCNJ10, SMCHD1, ALDH1A1, CLDN4, MAGI3, HM13, MND1, TP63, FOXM1, CCNF, NANS, XPNPEP1, ASPM, AMER1, HMGA1, LYVE1, TFR2, GGCX, FRK, C17orf58, MTFP1, NAA40, ENTPD3, CDC20, KIF13A, ZNF185, FOXP3, ETV5, ADAMDEC1, VCAN, DCDC2, SASS6, ARAP2, SCARA3, CXCL12, ZNF518A, PGF, LSM12, JPT2, PRDM6, CLSTN2, POLR2G, TBC1D2B, STARD13, MICALL2, GLDN, ADAMTS17, ELAPOR2, MAGED1, GFPT1, PSRC1, MMP13, NONO, GPD1L, GINS1, WWC1, BPGM, STAG2, TUBA4A, TBC1D23, MYBPC2, GPRIN2, PRRC2A, PITPNM3, FRMD3, CIART, SCD, RACGAP1, PSPH, WFDC2, SCN2B, ATP10A, RARRES2, KDF1, BRCA1, CIT, MDK, ARRDC4, SEC24D, SCG5, FAM78B, SOAT1, SVEP1, FABP4, RYR2, TINAGL1, ANLN, COL6A3, GINM1, IKBKE, GNL3, HYOU1, CDCA8, REEP6, LRRN3, ABHD11, USP35, MFSD8, RNF43, SLC16A3, NUFIP2, CDH20, STEAP2, WTIP, ZNF622, PAQR3, LYPLAL1, ALDH18A1, HKDC1, EGLN3, MAOB, CRELD2, SESN1, TMEM47, PLEKHA8, IQGAP3, SSBP2, CLASP2, MACC1, CLDN3, SLC27A6, ZNF212, AMZ2, PLA2G4F, GRIP1, NECTIN1, ZFYVE9, OLFML1, EPHB2, FAM13C, NACC1, ACKR3, CLINT1, ARHGAP21, ECM2, NCKAP5, MYO7A, THBS1, SHE, RPLP0, SLC35B1, DLGAP5, NOXA1, E2F3, PATZ1, SLC16A10, CDK17, YJU2, PGAP6, ALG5, ACSL4, TBC1D9, PPARG, ATP6V0A1, UBALD2, SORBS3, GLCCI1, ALAD, VMP1, SORL1, CLDN7, LTN1, CAMKK2, ZNF215, STARD8, ENPP4, MUC15, AGL, DCC, FHL2, UBE2T, LARGE2, KBTBD6, MARVELD3, SDC1, CALCRL, ART4, COL26A1, TROAP, LARP6, MARK2, SERTM1, NOL8, SRPX, SACK1B, GALE, ST3GAL2, CKAP4, BRI3BP, SSR4, NISCH, DENND5A, INPP5A, PHB1, IGFALS, DLK1, SRC, DENND5B, PDZRN3, CEMIP2, GSTM3, SEMA6A, ALDOA, PLA1A, SLC67A1, TJP1, FBLN1, TNFSF18, SLC16A14, SDC4, PDE3B, NKD1, CDCA2, SRM, LRRC57, CRACDL, PDLIM5, CFTR, KDELR1, ZMIZ2, GANAB, SFTPC, C1orf210, TEF, RNF144B, MTHFD1, TNFRSF25, HEY1, SH3D19, PCK2, EPHB3, GAB1, HDGF, RRBP1, CHD4, SURF4, CREBRF, RBM47, SLC6A4, XPR1, RACK1, CIAPIN1, VWA2, MACF1, EDARADD, LTBP4, SPINT1, PTPRM, ANO9, SLC27A4, ID3, LDB2, MEGF10, S100G, GALNT6, CDH6, CLDN15, PLEKHG6, SLC39A8, ACTN2, DOK5, CBARP, ADAM33, EXOSC9, ANKRD1, LMO2, MS4A7, LGI3, HMCN1, MYOZ3, NT5E, EXO5, CTNNAL1, VLDLR, GMDS, GATM, MTMR1, S100A2, PLOD3, DIPK2A, TEX2, HERC1, LSR, ROR1, TMEM144, MMP11, FGD5, DGAT2, NEBL, KIF2C, NHERF1, MXRA5, CADM1, SERINC2, PROM2, PRPF3, HIPK3, RNF13, PCCB, GORASP2, MANF, ARHGEF26, C1QB, MAPK13, STRIP2, ATP13A3, DNAJC3, BZW2, MYH11, TPPP3, TOP2A, COLEC12, HPRT1, CENPK, DAD1, ADSS2, DDR2, FYB2, CPOX, HCK, UBE2S, TBL2, SPRYD7, CCRL2, SOX9, AGR2, MEIS1, EML1, ADK, S100A12, H2AX, IGSF10, FAT2, FIBIN, DENND6A, CRABP2, RCAN3, DPAGT1, ETAA1, DYSF, PAFAH1B3, BRIP1, KCNN4, TMED3, PLEKHA4, MPI, QKI, PDIA3, ILF3, GART, ATP6V1C2, UTRN, TMEM208, ZEB2, SIPA1L2, PDIA5, GNMT, PTH1R, EML4, PLPP2, R3HDM4, ACKR1, KDELR2, MMP1, RABEPK, CCDC102B, ADGRE1, SGCA, SNRPD1, RAB25, MYO5C, EPCAM, COG2, CLEC3B, HDAC5, B4GALT6, PKP2, MTURN, RESF1, IFT25, VWA1, PRDX4, BACE2, CLDN6, ACSS2, ARHGAP11A, CLIC1, SRSF9, CACNA1H, KIF12, GCDH, LRRC8D, UNC5CL, TMEM245, AMPD2, MID1, CELSR3, GRIA1, KCNH2, STOM, LPCAT3, ITPRID2, SEC61A1, ARHGAP27, ST14, FHL1, ECHS1, PRG4, RBBP8NL, STEAP3, CDC42BPG, MEI1, TNS3, RND1, GYPC, ASGR1, CAPRIN1, SIGMAR1, RECQL4, UBFD1, PKP3, PSAT1, CPED1, CYB5A, STT3A, EDNRA, KAT2B, PALS1, MPP3, TRAF4, KBTBD2, SLC2A10, TPD52L1, PDGFC, RPA2, PHGDH, NTN4, CDC25C, CBLC, TXNDC5, CDC25A, UST, FAT1, SLC1A2, KLKB1, PALM3, GTF3C3, TNS4, HSP90B1, GMPPB, PCDH15, HOXD1, SORT1, NLN, ATP5MC2, B4GAT1, KIF20A, SAMD10, AKR1E2, PGD, RAB12, SCNN1G, RRM2, GHR, POU6F1, PRMT5, CBX2, IDE, CSGALNACT1, AKTIP, GRHL2, RCN2, SMARCA4, CASP6, MLEC, HSP90AB1, INSIG1, STT3B, TF, EHF, ATP8B1, PLN, DDR1, SSC4D, BEND6, PLXNB1, NEO1, SPINT2, CCSER2, FGFR2, MAP3K3, FCRLB, DSP, MME, EFNA4, TTC28, KRTCAP3, FGFR4, CLEC5A, CRBN, CCDC82, AXIN2, FXYD1, PHACTR2, EFR3A, DLC1, FERMT1, NME1-NME2, SLC38A3, IVL, SELP, SUSD4, DBI, TGFBR3, TSTD2, ABHD2, DUSP4, ARHGEF37, LRRC2, IPO4, CACNA1C, DUSP26, FAM234B, CALR, FBXL5, SACK1A, TAL1, NOVA1, ASF1B, KCNK5, EPHA7, SDF2L1, RPL12, GYG2, CSF2, PRDX2, HS6ST2, N4BP2L1, UBE2C, NHSL2, HDAC1, GALNT5, ADRA1A, DUOX2, SERPINE2, ARHGEF6, TAF1D, MAP3K20, GRID2IP, FAM174B, DCSTAMP, PRSS22, PTPRB, GCHFR, FARSA, HSD3B7, TMEM59L, DCBLD1, HSPA5, PRKCE, KPNA2, NCOA1, CDK2AP1, ADAMTS8, STX11, SEC23B, SATB2, PIAS1, SLC1A5, SLC36A4, LIMD1, TMEM132A, PTPRF, ADAMTS4, RGS5, PLSCR4, PTX3, S100A9, GATA2, FHDC1, MPHOSPH9, SEMA4D, CARD11, TRPC6, SACK1H, DAPK1
Column: JVI.00876-19-sd005.xlsx-LUAD_stage1_also_Sheep_DE-Gene_symbol
Caption: Supplemental file 6

Genes (1047): STARD13, LRRN3, VCPIP1, ETV4, ANLN, MXRA5, PLN, BTG2, CBLC, INSIG1, CAPRIN1, MDGA1, MAGI1, RRM2, UST, NFIX, LPAR2, GPRIN2, KPNA2, PCK2, DDR2, NEO1, MARK2, TMUB1, ALDH1A1, NUFIP2, ADCY5, RASL12, UBALD2, WFDC2, E2F3, RTN4RL1, TMOD1, STT3A, RACGAP1, CAV2, ADAMTS17, DDO, PAPSS1, SLC7A10, UBE2T, SLC5A6, ADAMTS4, DENND5A, HMCN1, PRC1, SESN1, GRID2IP, EPHA7, NPR3, ADSL, CHI3L1, LYPLAL1, DOK5, SAXO6, SEL1L3, MFSD8, RPLP0, ADAM33, C1orf210, ALAD, PRMT5, PDZRN4, MED6, ACKR3, C12orf56, SH3D19, PRRC2A, CCNF, ILF3, UHRF1, MEI1, ADAMDEC1, PGD, KDELR1, FAM174B, MAOB, SSR2, P4HB, PSTPIP2, NOX5, IKBKE, PLAT, SPRYD7, CLDN3, RNF144B, SEC23B, B3GAT3, CIART, GSTA4, ARHGEF19, IFRD2, PCCB, MID1, CCT3, RAPGEF4, CLIC5, TPPP3, LRRC8D, PNRC1, ZNF212, MAMDC2, TLE6, PHLDB2, PLOD3, CACNB2, SSR4, CRACDL, GINS1, NKD1, GATA6, DCSTAMP, NEK6, ENPP4, GANAB, TNFSF18, WDR19, HSD17B13, PHACTR2, SCG5, IFT25, TNS1, VWA2, IGFBP2, TGFBR3, EPB41L4A, DOCK4, POU6F1, LTBP4, ABHD3, GFUS, CDC25C, DCUN1D3, TRIP13, MAGED1, ENTPD3, TBK1, SPOCK1, PSAT1, NHP2, PKM, ABTB2, CASP6, NUB1, PTK7, ILDR1, ADGRF5, ALDH1L2, SSBP2, LRRC2, PLEKHA8, NCOA1, LRIG1, ZBTB7B, KIF13A, RUSC1, PDIA3, MRPL10, CSGALNACT1, TBC1D9, ALG3, MPP3, SOX9, CDC6, UCK2, HDAC5, AKTIP, NR2F1, STOM, TMEM117, NEK2, IGSF8, SLC16A10, RAD51, RCAN3, CDCA2, FGF10, ITGB4, BAIAP2L1, PPIB, DCDC2, LRRC4C, AMPD2, CLDN7, RNF13, RPS19, SCD, COPZ1, MYCT1, SELP, CRLF1, NISCH, EHF, IRAK1, SEC24D, ABCB6, RBBP8NL, ARNT2, STARD8, PSPH, ITPRID2, PLA1A, COL26A1, SLC7A5, CCDC82, PDGFC, SLC27A6, SPC24, MYOZ3, FABP4, CXCL12, BOLA3, SND1, CA12, SRCIN1, C1QA, SHE, GNG2, SH3RF3, NFIL3, ZRANB1, JMJD1C, BDH1, TAF1D, FRK, MELK, DLG5, CCDC51, DLG3, EGLN3, TROAP, ZNF583, GRIP1, NONO, BCL2L15, IL6, LYVE1, AP1M2, FCRL5, ZNF185, CLIC2, SPINT2, DAD1, RHOD, RTKN2, TINAGL1, HOMER3, CACNB3, ACTN2, IRF1, REEP6, TCF21, ARAP2, TICRR, ABHD11, MAP3K3, FYB2, WNT3A, TMPRSS6, FAM78B, FBXL7, HDAC1, RGS6, POLE, SELENBP1, CIT, SPTBN2, LARP6, GRIA1, DUSP4, TAF10, SGCA, ST3GAL2, CPD, MTHFD1, MRGPRF, TSPAN4, EPCAM, MCM10, USP24, HDGF, MME, THRA, ZMYM1, SPINT1, BZW2, PHB1, SLC39A8, TMEM208, ULK2, SLC27A4, RDH10, KCNJ15, SDF4, CTNNAL1, SCN2B, CCN1, MMP14, GART, LEF1, NOL8, GAR1, CYP27C1, ADAMTS18, OLFM4, LSR, CIAPIN1, PCDH15, PDZRN3, FUT8, ADAMTS8, SACK1H, CALR, IL27RA, KRT8, ACKR1, IGSF10, MAP3K20, ACSL4, GFPT1, GPD2, TBC1D2B, CDH20, KCTD19, CCL19, PTHLH, PTPRF, LMNB2, GNL3, COL6A3, NPM3, SLC39A6, SIPA1L2, CYP27B1, CLSTN2, ATP8B1, GPD1L, GSN, CCNB2, TMED3, TP63, IL6ST, SLC1A5, ZFYVE9, AXIN2, TMEM54, VLDLR, GRHL1, MMP1, HERPUD2, SOX5, PLEK2, COLEC12, LPL, FHL1, PPARG, SLCO4C1, IQGAP3, ZMIZ2, ZEB2, SCARA3, GNMT, RENBP, CREBL2, PTPN5, ALDH18A1, RPA2, SASS6, FZD3, SRSF9, MYBBP1A, MEIS2, GCHFR, SRM, KIF12, GRHL2, SGSM2, SLC25A22, PRPF3, CLSPN, ASGR1, RECQL4, MELTF, HCK, PYCR1, MDK, SLC67A1, KLKB1, BRCA2, GGCX, EPHB3, INPP5K, CSF2, ZNF518A, AGR2, TXNIP, ARHGEF26, SYNE1, SRC, TXNDC5, VWA1, GMPPB, NAPA, SYVN1, USP35, DLGAP5, NAALADL2, SLC26A4, CTNNB1, TTC7A, LIMD1, TBC1D30, CLASP2, LDB2, ABHD2, TMEM63B, TAL1, SRPX, CPEB1, KNTC1, IPO4, PFKL, NFATC4, GCDH, ROR1, GATM, URB1, SLC25A13, NEBL, TMEM79, RHBDL2, SMARCA4, FGFR2, SATB2, SMOC1, SMO, PLPP2, HM13, ARHGAP33, MPZL2, LRRC57, ZMYND11, UNC5CL, KAT2B, KIF5C, LDHA, GTF3C3, CAPN1, AURKB, DCC, CHD4, ZNF365, NLN, TUBB3, PALS1, FHDC1, MUC15, MMP13, LCN2, SSC4D, SLC16A3, TF, SFXN5, MYO5C, IGFALS, GALNT5, PLSCR4, PPP1R3B, NACC1, SEMA6A, PGAP6, ASPM, SLC2A10, DUOX2, UQCRC1, PKP2, SCN4B, HERC1, CTTN, SULF1, CLCN4, TNS4, SLC25A5, TMED2, DNAJC3, CCDC85C, CDH6, HERC4, CCDC102B, DPAGT1, LGI2, UBE2C, TAPT1, SLC2A1, ARGLU1, ZEB1, NFE2L3, PLEKHA4, KRIT1, MYO7A, CRABP2, GPI, ATP5MC2, FOXM1, KBTBD2, B4GALT6, KCNN4, ARHGAP11A, MYBPC2, DPY19L1, PPFIBP2, RUNX1T1, GSTM3, RAB3D, ITPR2, CARD11, TM9SF4, FBXL5, CDH3, R3HDM4, ETNK1, SLC1A2, INCENP, LARP1B, SEMA6D, FANCD2, UACA, OSTC, EML4, MEX3A, PTH1R, CDC42BPG, ELAPOR1, C1orf162, SMCHD1, CFLAR, TBC1D23, ADGRE5, ADAM15, KIF20A, GAB1, PTPRM, ADGRE1, CD44, ARFIP2, PCNX3, AP1AR, GPR174, CLEC3B, TTK, YJU2, ZCCHC24, DPP3, GJB2, FIBIN, NLGN2, PRDX2, CANX, LY86, FOXP3, PLA2G3, RFTN2, KIF2C, ARRB1, FRAS1, BRI3BP, SPP1, IRF7, TJP1, LRRC59, FGFR4, ELMO1, GYG2, ARRDC4, PLEKHG6, CLINT1, CDK2AP1, FBL, HMMR, CLDN4, PTPRB, DDIAS, MAPK6, EPHB6, FAM234B, ECM2, HMGA1, EPHB2, SP5, TRPC6, MPI, SDC4, MYO9A, NOXA1, PRG4, CCDC69, MAP7, PDIA5, UTRN, CPOX, SORBS3, YDJC, PRTFDC1, TPD52L1, TFR2, GMDS, CYB5A, BRIP1, KNOP1, ESCO2, ISYNA1, ALDOA, MEGF10, CELSR3, TLE4, SERINC2, SEC61A1, STK32B, SLC39A7, PGM1, GPX3, CPED1, IRS1, NSD2, ETV5, FGD5, SORT1, ID3, ZNF215, COG2, MPRIP, HSD3B7, PDIA4, GPRC5A, FAT1, TMEM184A, PRXL2A, DNAJC22, PKP3, DENND6A, DPYSL2, MACC1, TNS3, TBX4, ARFGAP3, NHSL2, ABCB9, SUSD4, SLC25A39, QKI, MMP9, NAA40, CRBN, ALPL, STT3B, TTC28, FRMD4B, ROCK1, EZH1, RYR2, DFFA, HSP90AB1, LAMP3, SEC14L3, FAT2, CHRNB1, DSP, LRP8, CRELD2, N4BP2L1, VILL, MEIS1, PLXNB1, GHR, STEAP2, CDKL1, CCSER2, CEMIP2, RNASEH2A, KDF1, KRTCAP3, FMO1, RAB12, PSRC1, ANKS4B, GLCCI1, PEAK1, EFNA4, TRIP6, CDC25A, PDZD2, ADRB2, MARVELD3, RND1, C1QB, SLC33A1, CALCRL, TC2N, SCNN1G, NEDD4L, PPP1R14A, TADA1, MFSD2A, ATP10A, CLDN15, TRAF4, TSTD2, TKFC, LTN1, ATP6V0A1, CXCL14, TUBA4A, NECTIN1, CA4, SMARCA2, COL13A1, WWC1, KIF22, GALNT6, BPIFB2, STX11, WDR46, MPHOSPH9, STEAP3, PRDX4, RBM47, FBLN1, DENND5B, BACE2, STK39, CAMKK2, ZDHHC3, SYT7, CKAP4, LPCAT3, SOAT1, JPT2, C7, PDLIM5, CDH1, DNA2, NCKAP5, THBS1, RABEPK, PKDCC, ARHGAP44, ARHGEF16, SCN3B, HPRT1, TBC1D4, ELAPOR2, ASF1B, GRK5, SGPL1, ATP1B1, MMP11, DYSF, CENPF, MKRN2OS, RAB25, PRDM6, AHCTF1, PPIF, FHL2, RHPN2, RESF1, SLPI, ANO9, DENND4A, EXOSC9, ELMO3, TEK, ALDH2, STBD1, SLC16A14, ANKRD29, PRKD1, PPM1H, FAM13C, CD274, PRKCE, TRIM65, SLC35B1, FRMD3, RAB39A, CACNA1C, BSPRY, HYOU1, TMEM245, MOGS, FRMD4A, HSP90B1, PALM3, BMPER, RBL2, DDR1, FBXL19, GALNT3, HIF1A, AGL, S100A12, DDC, PITPNM3, SNX25, SLC25A28, CCL2, SACK1A, NTN4, PTX3, LMO7, POLR2G, SORL1, OSMR, HOXD1, KDELR2, CDCA8, PGP, MYRF, SIGMAR1, ETAA1, LYPD1, STRIP2, HEY1, VMP1, ENC1, S100A2, ESRP1, KPNA3, MAGI3, SERTM1, PROM2, VCAN, ALG5, PDE5A, ARHGEF37, ANKRD44, XPR1, CENPK, MYBL2, CDC20, ARHGAP21, GPBP1, FREM2, DUSP26, TPI1, CBX2, KCNJ10, PGF, H2AX, DLK1, KBTBD6, CCR3, SLC38A3, CCDC9B, CDK17, FKBP11, EPOR, HOOK1, MACF1, TACC1, EPB41, NDST1, DAPK1, GARRE1, RPL12, RARRES2, MANF, S100A9, MAP2K3, TBL2, AMZ2, EDARADD, MTURN, INPP5A, FZD5, SLC17A9, SFTPC, STAP2, INAVA, TMEM132A, MINAR1, CREBRF, BRCA1, EML1, HDLBP, COL17A1, LARP1, NOVA1, GINM1, HSPA5, POC5, SFXN1, TTYH3, KATNAL1, TMEM59L, NT5E, FNDC3B, B4GAT1, CR2, PAQR3, AP5B1, CFTR, TEX2, RNF43, RCN2, SHCBP1, AASDHPPT, TSPAN6, S100G, RAPGEF2, CADM3, CPM, HKDC1, RHNO1, MVD, AHNAK, PDE3B, C17orf58, CSKMT, WNK2, OLFML1, PLA2G4F, TLR10, SLC6A16, ADSS2, CASK, EFR3A, HJURP, RASGRP1, CAVIN2, NANS, MTMR1, FRRS1, KCNK5, ATP13A3, TMEM144, ERCC6L, RBM48, FERMT1, ACVR1B, MYH11, CCRL2, RGS5, ADRA1A, AKR1E2, UBE2S, PAFAH1B3, HGF, GCNT3, LMO2, EXO5, RSPO1, ADK, STAG2, PGAM1, SLC36A4, TFF3, SACK1B, OGN, RASSF6, STARD9, DRAM1, DGAT2, FCRLB, FBXL3, CLIC1, CDCA3, SLC22A4, SLC30A7, GLDN, ACSS2, GOLIM4, SDF2L1, ART4, FXYD1, MS4A7, ST14, SVEP1, NHSL1, ATP6V1C2, TOP2A, ANKRD1, FBXO25, PIAS1, LARGE2, GYPC, DLC1, BEND6, MAB21L3, GALE, SETD2, PDIA6, MMP19, PIMREG, TNFRSF25, PACSIN2, AP1S1, GORASP2, MTFP1, GLIPR1, TRAP1, SEMA4D, PRSS22, SERPINE2, PATZ1, SLC6A4, ARHGEF6, MNMIP1, MAPK13, LGR5, ATP13A2, DHRS12, AFF2, NTMT1, BPGM, CADM1, MND1, CLDN6, LSM12, SCEL, UBFD1, IDE, PDE7A, FLT4, PHGDH, CLEC5A, DNAJC12, ZNF622, HIPK3, SNRPD1, EPAS1, KDM5B, FARSA, MLEC, AMER1, SLC12A2, RACK1, NHERF1, TMEM92, ECHS1, CAV1, PPP1R10, DCBLD1, TEF, XPNPEP1, KIF18B, EDNRA
Column: JVI.00876-19-sd005.xlsx-LUAD_stage1_also_Sheep_DE-Gene_symbol_1
Caption: Supplemental file 6

Genes (50): SERINC2, KRT6A, CRABP2, HS6ST2, DRAM1, S100A9, TMEM63B, SEL1L3, SOX9, LGI2, PTX3, SP5, OLFM4, SLC1A2, ITGB4, CRLF1, KBTBD6, CBARP, EPHB2, EPHA7, ADRA1A, GATM, KCNK5, ETV4, CFTR, LGR5, ACTN2, PROM2, KRT8, PF4, HOXD1, ARHGEF19, MFSD2A, FAT2, SLC6A4, NHSL1, MMP9, PGD, AGR2, FRRS1, DDC, KRT18, PLA2G4F, KCNJ10, KCNN4, SCD, IGFBP3, ATP1B1, PDGFC, GPRIN2
Column: JVI.00876-19-sd005.xlsx-Fold_change_relational_plot-Gene_symbol
Caption: Supplemental file 6

Paper: PMC6803282 (part 2 of 5)
